Paper: PMC12811116
Source: Rummagene, which extracts columns of genes from supplementary tables. Genes are given as human symbols even where the study used another organism, and not in the table's order.

Column: 44161_2025_761_MOESM3_ESM.xlsx-Supplementary_Table_5-Supplementary_Table_5_AC16_interactome
Genes (319): A2ML1 ACO2 ADAR AHSG ALDOA ANXA1 ARPC4 ARPC5L ATAD2 ATP1A1 ATP1A3 ATP1B1 ATP5F1B ATP6V0A1 ATP6V1A ATP6V1B2 ATP6V1D ATP6V1G1 B2M BAG2 BANF1 BMS1 BOP1 BRIX1 BYSL CALD1 CALR CAMK2A CANX CAPRIN1 CBX1 CBX3 CCDC86 CD63 CEBPZ CFL1 CHLSN CLTA CSTB CTSD CYC1 DDX10 DDX18 DDX21 DDX24 DDX47 DDX5 DDX54 DDX56 DHX15 DKC1 DNAJA1 DNM1 DNTTIP2 DPY30 DYNLL2 EBNA1BP2 ECM1 EDF1 EEF1D EIF3E EIF3F EIF3G EIF3H EIF3K EIF3M EIF4B EMG1 ENO1 ENY2 EWSR1 EXOSC1 EXOSC5 EXOSC6 FAM32A FBL FKBP3 FOSL2 FTH1 FTSJ3 G3BP2 GADD45GIP1 GAR1 GLIPR2 GNG12 GNL3 GOT2 GPC1 GREM1 GRWD1 GTPBP4 H1-2 H1-5 HAL HCFC1 HEATR1 HLA-C HMG20A HMGN1 HNRNPUL2 HP1BP3 HSP90AA1 HSPA9 IK INA INIP JUND KPNA2 KPNB1 KRI1 KRR1 KRT18 KRT27 KRT71 KRT73 KRT8 LARP4 LAS1L LGALS7 LRRC15 LSM5 LSM6 LTF MAK16 MDH2 MEF2B MKI67 MLF2 MPHOSPH10 MPHOSPH6 MRPL42 MRPL49 MRPL50 MRPL55 MRPS18B MRPS22 MRPS23 MRPS25 MRPS26 MRPS6 MRTO4 MYBBP1A MYH6 NACA NAT10 NDUFA12 NDUFA6 NDUFB3 NDUFB6 NDUFB7 NDUFB8 NDUFS7 NDUFV3 NEXN NIFK NME1 NOC2L NOC3L NOC4L NOL7 NOL9 NONO NOP10 NOP14 NOP2 NOP56 NOP58 NPM3 NSF NUP153 NUP205 NUP214 NUP35 NUP43 NUP50 NUP58 PABPC4 PALM2AKAP2 PCBP1 PDAP1 PDCD11 PELP1 PES1 PHB2 PIP POF1B PPAN PPIA PPP1R18 PPP1R8 PRCC PRDX2 PRKRIP1 PRPF40A PRPF8 PSMA6 PUM3 RANBP2 RANGAP1 RBM25 RBM28 RBM39 RCL1 REXO4 RNASE7 RNPS1 RPF2 RPL10A RPL11 RPL15 RPL17 RPL18 RPL19 RPL23 RPL27 RPL3 RPL30 RPL31 RPL32 RPL36 RPL37A RPL3L RPL4 RPL6 RPL7 RPL7L1 RPN2 RPS11 RPS15 RPS17 RPS18 RPS2 RPS25 RPS29 RPS3A RPS6 RPS8 RPS9 RRBP1 RRP1 RRP12 RRP15 RRP1B RRP8 RRP9 RRS1 RSL1D1 RUVBL1 RUVBL2 S100A13 S100A16 SAFB2 SDC4 SDCBP SEC13 SEMG2 SERBP1 SF1 SF3B3 SKP1 SLC25A4 SMARCE1 SMU1 SNRNP200 SP100 SRP14 SRP9 SRRT SRSF2 SRSF5 SSB STAU1 STEEP1 STXBP1 SYN1 SYT1 TAF10 TBL3 TEX10 TFAM TGM5 TIAL1 TMOD2 TOP2A TOR1AIP1 TPI1 TPM1 TRMT112 TUBA4A TUBB4A TUBB4B TXNL4A U2AF1 U2AF2 UBE2I UQCR10 UQCRC2 UQCRQ URB1 UTP14A UTP3 UTP6 VAPA VCL WDR12 WDR36 WDR43 WDR46 WDR5 XRCC6 XTBD1 YBX3 YWHAE YWHAG YWHAQ ZNF207 ZNF346 ZNF593 ZNF830
